Paper: PMC13038215
Gene lists read by software from the paper's tables and supplementary files (Rummagene). Names were converted to human gene symbols, whatever the organism studied; row order is not kept.

Column: jci-136-199497-s296.xlsx-Supplemental_Table_2B-Unnamed_19; jci-136-199497-s296.xlsx-Supplemental_Table_2C-Unnamed_69
Genes (6): POLR2J2, POLR2J3, RASA4, RASA4B, SPDYE2, UPK3BL1

Column: jci-136-199497-s296.xlsx-Supplemental_Table_2B-Unnamed_62
Genes (16): CLC, DLL3, DYRK1B, EID2, EID2B, FBL, FCGBP, LEUTX, LGALS13, LGALS14, LGALS16, PSMC4, SELENOV, ZNF546, ZNF780A, ZNF780B

Column: jci-136-199497-s296.xlsx-Supplemental_Table_2B-Unnamed_87
Genes (18): ADPRHL1, ATP4B, CDC16, CHAMP1, CUL4A, DCUN1D2, F10, GAS6, GRK1, GRTP1, LAMP1, PCID2, PROZ, RASA3, SLC9D1, TFDP1, TMEM255B, UPF3A

Column: jci-136-199497-s296.xlsx-Supplemental_Table_2B-Unnamed_97
Genes (7): ANGPTL5, BIRC2, BIRC3, CEP126, CFAP300, TRPC6, YAP1

Column: jci-136-199497-s296.xlsx-Supplemental_Table_2B-Unnamed_104
Genes (19): AKIRIN1, BMP8A, BMP8B, CAP1, GJA9, HEYL, HPCAL4, MACF1, MFSD2A, MYCBP, MYCL, NDUFS5, NT5C1A, OXCT2, PABPC4, PPIE, RHBDL2, RRAGC, TRIT1

Column: jci-136-199497-s296.xlsx-Supplemental_Table_2B-Unnamed_106
Genes (32): APOC1, APOC2, APOC4, APOE, BCAM, BCL3, CBLC, CEACAM16, CEACAM19, CEACAM20, CLPTM1, IGSF23, NECTIN2, PVR, RELB, TOMM40, ZNF112, ZNF155, ZNF180, ZNF222, ZNF223, ZNF224, ZNF225, ZNF226, ZNF227, ZNF229, ZNF230, ZNF233, ZNF234, ZNF235, ZNF284, ZNF285

Column: jci-136-199497-s296.xlsx-Supplemental_Table_2C-Unnamed_30
Genes (12): CNOT3, LENG1, LILRA4, LILRA5, LILRA6, LILRB2, LILRB3, LILRB5, MBOAT7, RPS9, TMC4, TSEN34

Column: jci-136-199497-s296.xlsx-Supplemental_Table_2C-Unnamed_46
Genes (65): ABCF1, ATAT1, C6orf136, C6orf15, CCHCR1, CDSN, DDR1, DHX16, FLOT1, GABBR1, GNL1, GPX5, GTF2H4, HFE, HLA-A, HLA-E, HLA-F, HLA-G, IER3, MAS1L, MDC1, MOG, MRPS18B, MUC21, MUC22, MUCL3, NRM, OR10C1, OR11A1, OR12D2, OR12D3, OR14J1, OR2B3, OR2H1, OR2H2, OR2J2, OR2J3, OR2W1, OR5V1, POLR1H, POU5F1, PPP1R10, PPP1R11, PPP1R18, PRR3, PSORS1C1, PSORS1C2, RNF39, RPP21, SCAND3, SFTA2, TCF19, TRIM10, TRIM15, TRIM26, TRIM27, TRIM31, TRIM39, TRIM39-RPP21, TRIM40, TUBB, UBD, VARS2, ZFP57, ZNF311

Column: jci-136-199497-s296.xlsx-Supplemental_Table_2C-Unnamed_49
Genes (7): AK6, CCDC125, CDK7, KGD4, MARVELD2, RAD17, TAF9

Column: jci-136-199497-s296.xlsx-Supplemental_Table_2C-Unnamed_64
Genes (217): ABCG4, ACAD8, ACRV1, ADAMTS15, ADAMTS8, ALG9, ANKK1, APLP2, APOA1, APOA4, APOA5, APOC3, ARCN1, ARHGAP32, ARHGEF12, ATP5MG, B3GAT1, BACE1, BARX2, BCL9L, BCO2, BLID, BSX, BTG4, BUD13, C11orf52, C11orf71, C1QTNF5, C2CD2L, CADM1, CBL, CCDC15, CD3D, CD3E, CD3G, CDON, CENATAC, CEP164, CFAP68, CHEK1, CLDN25, CLMP, CRTAM, CRYAB, CXCR5, DCPS, DDX25, DDX6, DIXDC1, DLAT, DPAGT1, DRC12, DRD2, DSCAML1, EI24, ESAM, ETS1, FDXACB1, FEZ1, FLI1, FOXR1, FOXRED1, FXYD2, FXYD6, FXYD6-FXYD2, FYRD1, GLB1L2, GLB1L3, GRAMD1B, GRIK4, H2AX, HEPACAM, HEPN1, HINFP, HMBS, HOATZ, HSPA8, HSPB2, HTR3A, HTR3B, HYLS1, HYOU1, IFT46, IGSF9B, IL10RA, IL18, JAM3, JAML, JHY, KCNJ1, KCNJ5, KIRREL3, KMT2A, LAYN, MCAM, MPZL2, MPZL3, MSANTD2, NCAM1, NCAPD3, NECTIN1, NFRKB, NHERF4, NKAPD1, NLRX1, NNMT, NRGN, NTM, NXPE1, NXPE2, NXPE4, OAF, OPCML, OR10G4, OR10G7, OR10G8, OR10G9, OR10S1, OR4D5, OR6M1, OR6T1, OR6X1, OR8A1, OR8B12, OR8B2, OR8B3, OR8B4, OR8B8, OR8D1, OR8D2, OR8D4, OR8G1, OR8G5, PAFAH1B2, PANX3, PATE1, PATE2, PATE3, PATE4, PCSK7, PHLDB1, PIH1D2, PKNOX2, PLET1, POU2AF1, POU2AF2, POU2AF3, POU2F3, PPP2R1B, PRDM10, PTS, PUS3, RBM7, REXO2, RNF214, RNF26, ROBO3, ROBO4, RPS25, RPUSD4, SC5D, SCN2B, SCN3B, SCN4B, SDHD, SIAE, SIDT2, SIK2, SIK3, SIRAL1, SLC37A2, SLC37A4, SMIM35, SNX19, SORL1, SPA17, SPATA19, SRPRA, ST14, ST3GAL4, STT3A, TAGLN, TBCEL, TECTA, TEX12, THY1, THYN1, TIMM8B, TIRAP, TLCD5, TMEM218, TMEM225, TMEM25, TMEM45B, TMPRSS13, TMPRSS4, TMPRSS5, TP53AIP1, TRAPPC4, TREH, TRIM29, TTC12, TTC36, UBASH3B, UBE4A, UPK2, USP2, USP28, VPS11, VPS26B, VSIG2, VWA5A, ZBTB16, ZBTB44, ZNF202, ZPR1, ZW10

Column: jci-136-199497-s296.xlsx-Supplemental_Table_2C-Unnamed_67
Genes (14): DEFB131A, USP17L11, USP17L12, USP17L15, USP17L17, USP17L19, USP17L20, USP17L24, USP17L25, USP17L26, USP17L27, USP17L28, USP17L29, USP17L30

Column: jci-136-199497-s296.xlsx-Supplemental_Table_2C-Unnamed_72
Genes (138): AKAP11, ALG11, ALG5, ALOX5AP, ARL11, ATP7B, B3GLCT, BRCA2, C13orf42, CAB39L, CBY2, CCDC122, CCDC169, CCDC169-SOHLH2, CCDC70, CCNA1, CDADC1, CKAP2, CNMD, COG3, COG6, CPB2, CSNK1A1L, CYSLTR2, DCLK1, DGKH, DHRS12, DIAPH3, DLEU7, DNAJC15, EBPL, ELF1, ENOX1, EPSTI1, ERICH6B, ESD, EXOSC8, FAM124A, FAM216B, FNDC3A, FOXO1, FREM2, FRY, GPALPP1, GTF2F2, HMGB1, HNRNPA1L2, HSPH1, HTR2A, INTS6, ITM2B, KATNAL1, KBTBD6, KBTBD7, KCNRG, KCTD4, KL, KPNA3, LACC1, LCP1, LHFPL6, LPAR6, LRCH1, LRRC63, MAB21L1, MED4, MEDAG, MLNR, MRPS31, MTRF1, MTUS2, N4BP2L1, N4BP2L2, NAA16, NBEA, NEK3, NEK5, NHLRC3, NUDT15, NUFIP1, OLFM4, PCDH17, PCDH20, PCDH8, PDS5B, PHF11, POSTN, PROSER1, PRR20A, PRR20B, PRR20C, PRR20D, RB1, RCBTB1, RCBTB2, RFC3, RFXAP, RGCC, RNASEH2B, RUBCNL, RXFP2, SERP2, SERPINE3, SERTM1, SETDB2, SETDB2-PHF11, SIAH3, SLC25A15, SLC25A30, SLC7A1, SMAD9, SOHLH2, SPART, SPRYD7, STARD13, STOML3, SUCLA2, SUGT1, SUPT20H, TDRD3, TEX26, THSD1, TMEM272, TNFSF11, TPT1, TRIM13, TRPC4, TSC22D1, UBL3, UFM1, USPL1, UTP14C, VPS36, VWA8, WBP4, WDFY2, ZAR1L, ZC3H13

Column: jci-136-199497-s296.xlsx-Supplemental_Table_2C-Unnamed_76
Genes (204): ABCA7, ABHD17A, ACER1, ACSBG2, ADAMTSL5, ADAT3, ADGRE1, ALKBH7, AMH, ANKRD24, AP3D1, APBA3, APC2, ARHGAP45, ARID3A, ARRDC5, ATCAY, ATP5F1D, ATP8B3, AZU1, BSG, BTBD2, C19orf25, C2CD4C, C3, CACTIN, CAPS, CATSPERD, CBARP, CD70, CDC34, CELF5, CFD, CHAF1A, CIMAP1D, CIRBP, CLPP, CNN2, CRB3, CREB3L3, CSNK1G2, DAPK3, DAZAP1, DENND1C, DIRAS1, DOHH, DOT1L, DPP9, DUS3L, EBI3, EEF2, EFNA2, ELANE, FAM174C, FEM1A, FGF22, FSD1, FSTL3, FUT3, FUT5, FUT6, FZR1, GADD45B, GAMT, GIPC3, GNA11, GNA15, GNG7, GPR108, GPX4, GRIN3B, GTF2F1, GZMM, HCN2, HDGFL2, HMG20B, HSD11B1L, IZUMO4, JSRP1, KDM4B, KHSRP, KISS1R, KLF16, LINGO3, LMNB2, LONP1, LRG1, LSM7, MADCAM1, MAP2K2, MATK, MBD3, MBD3L2, MBD3L3, MBD3L4, MBD3L5, MED16, MEX3D, MFSD12, MICOS13, MIDN, MIER2, MISP, MKNK2, MLLT1, MOB3A, MPND, MRPL54, MYDGF, NCLN, NDUFA11, NDUFS7, NFIC, NMRK2, NRTN, OAZ1, ONECUT3, OR4F17, PALM, PCSK4, PEAK3, PIAS4, PIP5K1C, PLEKHJ1, PLIN3, PLIN4, PLIN5, PLK5, PLPP2, PLPPR3, POLR2E, POLRMT, PRR22, PRSS57, PRTN3, PSPN, PTBP1, PTPRS, R3HDM4, RANBP3, RAX2, REEP6, REXO1, RFX2, RNF126, RPL36, RPS15, S1PR4, SAFB, SAFB2, SBNO2, SCAMP4, SEMA6B, SF3A2, SGTA, SH2D3A, SH3GL1, SHC2, SHD, SIRT6, SLC25A23, SLC25A41, SLC39A3, SMIM24, SPMAP2, SPPL2B, STAP2, STK11, TBXA2R, TCF3, TEKTIP1, THOP1, TICAM1, TIMM13, TINCR, TIPE1, TJP3, TLE2, TLE5, TLE6, TMEM259, TMIGD2, TMPRSS9, TNFSF14, TNFSF9, TPGS1, TRIP10, TUBB4A, UBXN6, UHRF1, UQCR11, VAV1, VMAC, WDR18, YJU2, ZBTB7A, ZFR2, ZNF554, ZNF555, ZNF556, ZNF557, ZNF57, ZNF77, ZNRF4

Column: jci-136-199497-s296.xlsx-Supplemental_Table_2C-Unnamed_79
Genes (794): AARS2, ABCC10, ABCF1, ABHD16A, ABRACL, ACAT2, ADAT2, ADGB, ADGRB3, ADGRF1, ADGRF4, ADGRF5, ADGRG6, AFDN, AFG1L, AGER, AGPAT1, AGPAT4, AHI1, AIF1, AIG1, AK9, AKAP12, AKAP7, AKIRIN2, ALDH8A1, AMD1, ANKRD6, ANKRD66, ANKS1A, APOBEC2, APOM, ARFGEF3, ARG1, ARHGAP18, ARID1B, ARMC12, ARMC2, ASCC3, ASF1A, ATAT1, ATF6B, ATG5, ATP6V1G2, B3GALT4, B3GAT2, BACH2, BAG2, BAG6, BAK1, BCKDHB, BCLAF1, BEND3, BEND6, BICRAL, BLTP3A, BMP5, BNIP5, BRD2, BRPF3, BTBD9, BTNL2, BYSL, C2, C4A, C4B, C6orf118, C6orf120, C6orf132, C6orf136, C6orf141, C6orf15, C6orf163, C6orf47, C6orf58, C6orf89, CALHM4, CALHM5, CALHM6, CAPN11, CASP8AP2, CCDC167, CCDC170, CCDC28A, CCHCR1, CCN2, CCN6, CCNC, CCND3, CCR6, CD109, CD164, CD24, CD2AP, CDC40, CDC50A, CDC5L, CDK19, CDKN1A, CDSN, CENPQ, CENPW, CEP162, CEP43, CEP57L1, CEP85L, CFAP206, CFB, CGA, CGAS, CILK1, CITED2, CLDN20, CLIC1, CLIC5, CLPS, CLPSL1, CLPSL2, CLVS2, CMTR1, CNKSR3, CNPY3, CNPY3-GNMT, CNR1, COL10A1, COL11A2, COL12A1, COL19A1, COL21A1, COL9A1, COQ3, COX7A2, CPNE5, CRIP3, CRISP1, CRISP2, CRISP3, CSNK2B, CTAGE9, CUL7, CUL9, CUTA, CYB5R4, CYP21A2, CYP39A1, DAAM2, DACT2, DAXX, DCBLD1, DCPH1, DDAH2, DDO, DDR1, DDX39B, DDX43, DEF6, DEFB110, DEFB112, DEFB113, DEFB114, DHX16, DLK2, DLL1, DNAH8, DNPH1, DOP1A, DPPA5, DRC5, DSE, DST, DXO, DYNLT1, DYNLT2, ECHDC1, ECT2L, EEF1A1, EFHC1, EGFL8, EHMT2, ELOVL4, ELOVL5, ENPP1, ENPP3, ENPP4, ENPP5, EPB41L2, EPHA7, EPM2A, ERMARD, ESR1, ETV7, EYA4, EYS, EZR, FABP7, FAM120B, FAM135A, FAM162B, FAM184A, FAM229B, FANCE, FAXC, FBXL4, FBXO30, FBXO5, FBXO9, FGD2, FHL5, FIG4, FILIP1, FKBP5, FKBPL, FLOT1, FNDC1, FOXO3, FOXP4, FRK, FRMD1, FRS3, FUCA2, FUT9, FYN, GABBR1, GABRR1, GABRR2, GCLC, GCM1, GFRAL, GINM1, GJA1, GJA10, GJB7, GLO1, GLP1R, GLYATL3, GNL1, GNMT, GOPC, GPANK1, GPR31, GPR6, GPR63, GPRC6A, GPSM3, GRIK2, GRM1, GRM4, GSTA1, GSTA2, GSTA3, GSTA4, GSTA5, GTF2H4, GTF2H5, GTF3C6, GTPBP2, GUCA1A, GUCA1B, HACE1, HBS1L, HCRTR2, HDAC2, HDDC2, HEBP2, HECA, HEY2, HFE, HINT3, HIVEP2, HLA-A, HLA-B, HLA-C, HLA-DMA, HLA-DMB, HLA-DOA, HLA-DOB, HLA-DPA1, HLA-DPB1, HLA-DQA1, HLA-DQA2, HLA-DQB1, HLA-DQB2, HLA-DRA, HLA-DRB1, HLA-DRB5, HLA-E, HLA-F, HLA-G, HMGA1, HMGCLL1, HMGN3, HS3ST5, HSD17B8, HSF2, HSP90AB1, HSPA1A, HSPA1B, HSPA1L, HTR1B, HTR1E, IBTK, IER3, IFNGR1, IGF2R, IL17A, IL17F, IL20RA, IL22RA2, ILRUN, IMPG1, IP6K3, IPCEF1, IRAK1BP1, ITPR3, IYD, KATNA1, KCNK16, KCNK17, KCNK5, KCNQ5, KCTD20, KHDC1, KHDC1L, KHDC3L, KHDRBS2, KIAA0408, KIAA1586, KIF25, KIF6, KIFC1, KLC4, KLHDC3, KLHL31, KLHL32, KPNA5, L3MBTL3, LAMA2, LAMA4, LATS1, LCA5, LEMD2, LGSN, LHFPL5, LIN28B, LMBRD1, LPA, LRFN2, LRP11, LRRC1, LRRC73, LSM2, LST1, LTA, LTB, LTV1, LY6G5B, LY6G5C, LY6G6C, LY6G6D, LY6G6F, LYRM2, MAD2L1BP, MAN1A1, MANEA, MAP3K4, MAP3K5, MAP3K7, MAP7, MAPK13, MAPK14, MARCKS, MAS1, MAS1L, MCCD1, MCHR2, MCM3, MCM9, MDC1, MDFI, MDGA1, MDN1, ME1, MEA1, MED20, MED23, MEI4, MEP1A, METTL24, MICA, MICAL1, MICB, MLIP, MLN, MMS22L, MMUT, MOCS1, MOG, MOXD1, MPC1, MPIG6B, MRAP2, MRPL14, MRPL18, MRPL2, MRPS10, MRPS18A, MRPS18B, MSH5, MTCH1, MTCL3, MTFR2, MTHFD1L, MTO1, MTRES1, MTRF1L, MUC21, MUC22, MUCL3, MYB, MYCT1, MYO6, NCOA7, NCR2, NCR3, NDUFAF4, NELFE, NEU1, NFKBIE, NFKBIL1, NFYA, NHSL1, NKAIN2, NMBR, NOTCH4, NOX3, NR2E1, NRM, NT5DC1, NT5E, NUDT3, NUP43, NUS1, OARD1, OGFRL1, OLIG3, OOEP, OPN5, OPRM1, OR10C1, OR11A1, OR12D2, OR12D3, OR14J1, OR2A4, OR2B3, OR2H1, OR2H2, OR2J2, OR2J3, OR2W1, OR5V1, ORC3, OSTM1, PACRG, PACSIN1, PAQR8, PBOV1, PBX2, PCMT1, PDCD2, PDE10A, PDE7B, PDSS2, PERP, PEX3, PEX39, PEX6, PEX7, PFDN6, PGC, PGK2, PGM3, PHACTR2, PHF1, PHF10, PHF3, PHIP, PI16, PIM1, PKHD1, PKIB, PLA2G7, PLAGL1, PLEKHG1, PLG, PLN, PM20D2, PNISR, PNLDC1, PNPLA1, PNRC1, POLH, POLR1C, POLR1H, POPDC1, POPDC3, POU3F2, POU5F1, PPARD, PPIL1, PPIL4, PPIL6, PPP1R10, PPP1R11, PPP1R14C, PPP1R18, PPP2R5D, PPT2, PRDM1, PRDM13, PREP, PRICKLE4, PRIM2, PRKN, PRPH2, PRR18, PRR3, PRRC2A, PRRT1, PRSS35, PSMB1, PSMB8, PSMB9, PSORS1C1, PSORS1C2, PTCHD4, PTCRA, PTK7, PTP4A1, PTPRK, PXT1, QKI, QRSL1, RAB23, RAB32, RAB44, RAET1E, RAET1G, RAET1L, RARS2, RCAN2, REPS1, REV3L, RFPL4B, RFX6, RGL2, RGS17, RHAG, RIMS1, RING1, RIPPLY2, RMND1, RNASET2, RNF146, RNF217, RNF39, RNF5, RNF8, RNGTT, ROS1, RPF2, RPL10A, RPL7L1, RPP21, RPS10, RPS10-NUDT3, RPS12, RPS18, RPS6KA2, RRAGD, RRP36, RSPH3, RSPH4A, RSPH9, RSPO3, RTN4IP1, RUNX2, RWDD1, RWDD2A, RXRB, SACK1B, SAMD3, SAMD5, SAPCD1, SASH1, SAYSD1, SCAF8, SCML4, SCUBE3, SDHAF4, SEC63, SENP6, SERAC1, SERINC1, SESN1, SF3B5, SFT2D1, SFTA2, SGK1, SH3BGRL2, SHPRH, SIM1, SKIC2, SLC16A10, SLC17A5, SLC18B1, SLC22A1, SLC22A16, SLC22A2, SLC22A3, SLC22A7, SLC25A27, SLC26A8, SLC29A1, SLC2A12, SLC35A1, SLC35B2, SLC35D3, SLC35F1, SLC39A7, SLC44A4, SLC60A2, SMAP1, SMIM29, SMIM8, SMLR1, SMOC2, SMPD2, SMPDL3A, SNAP91, SNRPC, SNX14, SNX3, SNX9, SOBP, SOD2, SPACA1, SPATS1, SPDEF, SRF, SRPK1, SRSF12, SRSF3, STK38, STX11, STX7, STXBP5, SUMO4, SUPT3H, SYNCRIP, SYNE1, SYNGAP1, SYNJ2, SYTL3, TAAR1, TAAR2, TAAR5, TAAR6, TAAR8, TAAR9, TAB2, TAF11, TAF8, TAGAP, TAP1, TAP2, TAPBP, TBC1D22B, TBC1D32, TBCC, TBP, TBPL1, TBX18, TBXT, TCF19, TCF21, TCP1, TCP11, TDRD6, TEAD3, TENT5A, TFAP2B, TFAP2D, TFB1M, TFEB, THBS2, THEMIS, TIAM2, TINAG, TJAP1, TMEM14A, TMEM151B, TMEM181, TMEM200A, TMEM217, TMEM242, TMEM244, TMEM63B, TNF, TNFAIP3, TNFRSF21, TNXB, TOMM6, TPBG, TPD52L1, TRAF3IP2, TRAM2, TRAPPC3L, TRDN, TREM1, TREM2, TREML1, TREML2, TREML4, TRERF1, TRIM10, TRIM15, TRIM26, TRIM27, TRIM31, TRIM39, TRIM39-RPP21, TRIM40, TRMT11, TSBP1, TSPO2, TSPYL1, TSPYL4, TTBK1, TTK, TTLL2, TUBB, TUBE1, TULP1, TULP4, TXLNB, UBD, UBE2J1, UBE3D, UBR2, UFL1, ULBP1, ULBP2, ULBP3, UNC5CL, UNC93A, UQCC2, USP45, USP49, UST, UTRN, VARS1, VARS2, VEGFA, VGLL2, VIP, VNN1, VNN2, VPS52, VTA1, VWA7, WASF1, WDR27, WDR46, WHR1, WTAP, XPO5, YIPF3, ZBTB12, ZBTB2, ZBTB22, ZBTB24, ZBTB9, ZC2HC1B, ZC3H12D, ZDHHC14, ZFAND3, ZFP57, ZNF292, ZNF311, ZNF318, ZNF451, ZNF76, ZUP1

Column: jci-136-199497-s296.xlsx-Supplemental_Table_2C-Unnamed_83
Genes (845): A3GALT2, ABCA4, ABCD3, ACADM, ACOT11, ACTL8, ADAM30, ADGRB2, ADGRL2, ADGRL4, ADORA3, ADPRS, AGBL4, AGL, AGO1, AGO3, AGO4, AHCYL1, AHDC1, AIRIM, AK2, AK4, AK5, AKIRIN1, AKNAD1, AKR1A1, AKR7A2, AKR7A3, AKR7L, ALDH4A1, ALG14, ALG6, ALPL, ALX3, AMIGO1, AMPD1, AMPD2, AMY1A, AMY1B, AMY1C, AMY2A, AMY2B, ANGPTL3, ANKRD13C, ANKRD34A, ANKRD35, AP4B1, ARHGAP29, ARHGEF10L, ARID1A, ARMH1, ARTN, ASAP3, ASB17, ATG4C, ATP13A2, ATP1A1, ATP5IF1, ATP5PB, ATP6V0B, ATPAF1, ATXN7L2, AUNIP, AZIN2, B4GALT2, BARHL2, BCAR3, BCAS2, BCL10, BCL2L15, BEND5, BEST4, BMP8A, BMP8B, BRDT, BSDC1, BSND, BTBD19, BTBD8, BTF3L4, C1QA, C1QB, C1QC, C1orf122, C1orf141, C1orf146, C1orf162, C1orf185, C1orf210, C1orf216, C1orf50, C1orf52, C1orf87, C1orf94, C8A, C8B, CACHD1, CAMK2N1, CAP1, CAPZA1, CAPZB, CASQ2, CATSPER4, CC2D1B, CCDC163, CCDC17, CCDC18, CCDC24, CCDC28B, CCDC30, CCN1, CD101, CD160, CD164L2, CD2, CD52, CD53, CD58, CDA, CDC14A, CDC20, CDC42, CDC7, CDCA8, CDCP2, CDKN2C, CELA3A, CELA3B, CELSR2, CEP85, CEPT1, CFAP144, CFAP276, CFAP57, CHI3L2, CHIA, CIMAP2, CIMAP3, CITED4, CLCA1, CLCA2, CLCA4, CLCC1, CLDN19, CLIC4, CLSPN, CMPK1, CNKSR1, CNN3, CNR2, COA7, COL11A1, COL16A1, COL24A1, COL8A2, COL9A2, CPT2, CROCC, CRYBG2, CRYZ, CSDE1, CSF1, CSF3R, CSMD2, CTBS, CTH, CTPS1, CTTNBP2NL, CYB561D1, CYB5R5, CYP2J2, CYP4A11, CYP4A22, CYP4B1, CYP4X1, CYP4Z1, CZIB, DAB1, DBT, DCDC2B, DCLRE1B, DDAH1, DDOST, DDX20, DENND2C, DENND2D, DEPDC1, DHCR24, DHDDS, DIO1, DIPK1A, DIRAS3, DLGAP3, DMAP1, DMBX1, DMRTA2, DMRTB1, DNAI3, DNAI4, DNAJB4, DNAJC6, DNAJC8, DNALI1, DNASE2B, DNTTIP2, DOCK7, DPH2, DPH5, DPYD, DR1, DRAM2, DYNLT4, DYNLT5, E2F2, EBNA1BP2, ECE1, ECHDC2, EDN2, EEIG2, EFCAB14, EFCAB7, EIF2B3, EIF3I, EIF4G3, ELAPOR1, ELAVL4, ELOA, ELOVL1, EMC1, EPB41, EPHA10, EPHA8, EPHB2, EPHX4, EPS15, EPS8L3, ERI3, ERICH3, ERMAP, EVA1B, EVI5, EXO5, EXTL1, EXTL2, EYA3, F3, FAAH, FABP3, FAF1, FAM110D, FAM151A, FAM167B, FAM229A, FAM43B, FAM76A, FCN3, FGGY, FGR, FHL3, FNBP1L, FNDC5, FNDC7, FOXD2, FOXD3, FOXE3, FOXJ3, FOXO6, FPGT, FPGT-TNNI3K, FRRS1, FUBP1, FUCA1, FYB2, GADD45A, GALE, GBP1, GBP2, GBP3, GBP4, GBP5, GBP6, GBP7, GCLM, GDAP2, GFI1, GIPC2, GJA4, GJA9, GJB3, GJB4, GJB5, GLIS1, GLMN, GMEB1, GNAI3, GNAT2, GNG12, GNG5, GNL2, GPATCH3, GPBP1L1, GPHRA, GPN2, GPR3, GPR61, GPR88, GPSM2, GPX7, GRHL3, GRIK3, GSTM1, GSTM2, GSTM3, GSTM4, GSTM5, GTF2B, GUCA2A, GUCA2B, HAO2, HCRTR1, HDAC1, HECTD3, HENMT1, HEYL, HFM1, HIPK1, HIVEP3, HJV, HMGB4, HMGCL, HMGCS2, HMGN2, HNRNPR, HOOK1, HP1BP3, HPCA, HPCAL4, HPDL, HS2ST1, HSD3B1, HSD3B2, HSPG2, HTR1D, HTR6, HYI, ID3, IFFO2, IFI44, IFI44L, IFI6, IFNLR1, IFT25, IGSF21, IGSF3, IL12RB2, IL22RA1, IL23R, INKA2, INPP5B, INSL5, IPO13, IQCC, ITGA10, ITGB3BP, JAK1, JUN, KANK4, KCNA10, KCNA2, KCNA3, KCNC4, KCND3, KCNQ4, KDF1, KDM1A, KDM4A, KHDRBS1, KIAA0319L, KIF17, KIF2C, KLF17, KLHDC7A, KLHL27, KNCN, KPNA6, KTI12, KYAT3, L1TD1, LACTBL1, LAMTOR5, LAPTM5, LCK, LDLRAD1, LDLRAD2, LDLRAP1, LEPR, LEPROT, LHX8, LIN28A, LIX1L, LMO4, LPAR3, LRIF1, LRIG2, LRP8, LRRC39, LRRC40, LRRC41, LRRC42, LRRC7, LRRC8B, LRRC8C, LRRC8D, LRRIQ3, LSM10, LURAP1, LUZP1, LYPLA2, MAB21L3, MACF1, MACO1, MAGI3, MAGOH, MAN1A2, MAN1C1, MANEAL, MAP3K6, MAP7D1, MARCKSL1, MAST2, MATN1, MCOLN2, MCOLN3, MEAF6, MECR, MED18, MED8, MFAP2, MFSD2A, MICOS10, MICOS10-NBL1, MIER1, MIGA1, MKNK1, MMACHC, MNMIP1, MOB3C, MOV10, MPL, MROH7, MRPL37, MRPS15, MRTO4, MSH4, MTF1, MTF2, MTFR1L, MUL1, MUTYH, MYBPHL, MYCBP, MYCL, MYOM3, MYSM1, NASP, NBL1, NBPF1, NBPF10, NBPF15, NBPF20, NBPF3, NBPF4, NBPF6, NBPF8, NCDN, NCMAP, NDC1, NDUFS5, NEGR1, NEXN, NFIA, NFYC, NGF, NHLH2, NHSL3, NIPAL3, NKAIN1, NOTCH2, NOTCH2NLA, NR0B2, NRAS, NRDC, NSUN4, NT5C1A, NTNG1, NUDC, NUDT17, NUDT4B, ODF2L, OLFM3, OLFML3, OMA1, OPRD1, ORC1, OSBPL9, OSCP1, OTUD3, OVGP1, OXCT2, P3H1, PABPC4, PADI1, PADI2, PADI3, PADI4, PADI6, PAFAH2, PALMD, PAQR7, PARS2, PATJ, PAX7, PCSK9, PDE4B, PDIK1L, PDZK1, PDZK1IP1, PEF1, PEX11B, PGM1, PHACTR4, PHC2, PHGDH, PHTF1, PIAS3, PIGK, PIGV, PIK3R3, PINK1, PITHD1, PKN2, PLA2G2A, PLA2G2C, PLA2G2D, PLA2G2E, PLA2G2F, PLA2G5, PLK3, PLPP3, PLPPR4, PLPPR5, PNRC2, PODN, POLR3C, POLR3GL, POMGNT1, POU3F1, PPCS, PPIAL4A, PPIAL4D, PPIAL4E, PPIE, PPIH, PPM1J, PPP1R8, PPT1, PRDX1, PRKAA2, PRKACB, PRMT6, PROK1, PRPF38A, PRPF38B, PSMA5, PSMB2, PSRC1, PTAFR, PTBP2, PTCH2, PTGER3, PTGFR, PTGFRN, PTP4A2, PTPN22, PTPRF, PTPRU, PUM1, RAB3B, RAB42, RABGGTB, RAD54L, RAP1A, RAP1GAP, RAVER2, RBBP4, RBM15, RBM8A, RBMXL1, RCAN3, RCC1, RCC2, REG4, RHBDL2, RHCE, RHD, RHOC, RIMKLA, RIMS3, RLF, RNF11, RNF115, RNF186, RNF19B, RNF220, RNPC3, ROR1, RPA2, RPAP2, RPE65, RPF1, RPL11, RPL5, RPS6KA1, RPS8, RRAGC, RSBN1, RSPO1, RSRP1, RTCA, RUMY2, RUMY3, RUMY4, RUNX3, RWDD3, S100PBP, S1PR1, SAMD13, SASS6, SCMH1, SCP2, SDC3, SDHB, SEC22B, SELENON, SERBP1, SERINC2, SESN2, SETSIP, SF3A3, SFN, SFPQ, SGIP1, SH2D5, SH3BGRL3, SH3GLB1, SHISAL2A, SIKE1, SLC16A1, SLC16A4, SLC1A7, SLC22A15, SLC25A24, SLC2A1, SLC30A2, SLC30A7, SLC35A3, SLC35D1, SLC44A3, SLC44A5, SLC5A9, SLC66A1, SLC6A17, SLC6A9, SLC71A1, SLC9A1, SLFNL1, SMAP2, SMIM12, SMPDL3B, SNIP1, SNRNP40, SNX7, SORT1, SPAG17, SPATA1, SPATA6, SPOCD1, SRGAP2B, SRGAP2C, SRRM1, SRSF10, SRSF11, SRSF4, SSBP3, SSX2IP, ST3GAL3, ST6GALNAC3, ST6GALNAC5, ST7L, STIL, STK40, STMN1, STPG1, STRIP1, STX12, STXBP3, SVBP, SYCP1, SYDE2, SYF2, SYNC, SYPL2, SYT6, SYTL1, SZT2, TACSTD2, TAF12, TAF13, TAFA3, TAL1, TAS1R2, TBX15, TCEA3, TCEANC2, TEKT2, TENT5B, TENT5C, TESK2, TEX38, TEX46, TFAP2E, TGFBR3, THEMIS2, THRAP3, TIE1, TINAGL1, TLCD4, TLCD4-RWDD3, TM2D1, TMCO2, TMCO4, TMED5, TMEM125, TMEM167B, TMEM200B, TMEM222, TMEM234, TMEM35B, TMEM39B, TMEM50A, TMEM53, TMEM54, TMEM59, TMEM61, TMEM69, TMIGD3, TNNI3K, TOE1, TRABD2B, TRAPPC3, TRIM33, TRIM45, TRIM62, TRIM63, TRIT1, TRMT13, TRNAU1AP, TRNP1, TSHB, TSLIG1, TSPAN1, TSPAN2, TSSK3, TTC22, TTC39A, TTC4, TTF2, TTLL7, TUT4, TXLNA, TXNDC12, TXNIP, TYW3, UBE2U, UBL4B, UBR4, UBXN10, UBXN11, UQCRH, UROD, USP1, USP24, USP33, USP48, UTP11, VANGL1, VAV3, VCAM1, VTCN1, VWA5B1, WARS2, WASF2, WDR3, WDR47, WDR77, WDTC1, WLS, WNT2B, WNT4, XKR8, YARS1, YBX1, YIPF1, YRDC, YTHDF2, ZBTB40, ZBTB8A, ZBTB8B, ZC3H12A, ZCCHC17, ZDHHC18, ZFP69, ZFP69B, ZFYVE9, ZMPSTE24, ZMYM1, ZMYM4, ZMYM6, ZMYND12, ZNF326, ZNF362, ZNF436, ZNF593, ZNF644, ZNF683, ZNF684, ZNF691, ZNF697, ZNHIT6, ZRANB2, ZSCAN20, ZSWIM5, ZYG11A, ZYG11B, ZZZ3

Column: jci-136-199497-s296.xlsx-Supplemental_Table_2C-Unnamed_86
Genes (201): ACER2, ACO1, ADAMTSL1, AK3, ALDH1B1, ANKRD18A, ANKRD18B, APTX, AQP3, AQP7, ARHGEF39, ARID3C, ATOSB, B4GALT1, BAG1, BNC2, BRD10, C9orf72, CA9, CAAP1, CCDC107, CCDC171, CCIN, CCL19, CCL21, CCL27, CD274, CD72, CDC37L1, CDKN2A, CDKN2B, CER1, CHMP5, CIMIP2B, CLTA, CNTFR, CNTLN, CNTNAP3, CREB3, DCAF10, DCAF12, DCTN3, DENND4C, DMAC1, DMRT1, DMRT2, DMRT3, DMRTA1, DNAI1, DNAJA1, DNAJB5, DOCK8, ELAVL2, ENHO, EQTN, ERMP1, EXOSC3, FAM219A, FAM221B, FANCG, FBXO10, FOCAD, FOXD4, FREM1, FRMPD1, GALT, GBA2, GLDC, GLIPR2, GLIS3, GNE, GRHPR, HACD4, HAUS6, HINT2, HRCT1, IFNA1, IFNA10, IFNA13, IFNA14, IFNA16, IFNA17, IFNA2, IFNA21, IFNA4, IFNA5, IFNA6, IFNA7, IFNA8, IFNB1, IFNE, IFNK, IFNW1, IFT74, IGFBPL1, IL11RA, IL33, INSL4, INSL6, IZUMO3, JAK2, KANK1, KCNV2, KDM4C, KIF24, KLHL9, LINGO2, LOC730098, LRRC19, LURAP1L, MELK, MLANA, MLLT3, MOB3B, MPDZ, MSMP, MTAP, MYORG, NDUFB6, NFIB, NFX1, NOL6, NPR2, NUDT2, OR13J1, OR2S2, PAX5, PDCD1LG2, PHF24, PIGO, PLAA, PLGRKT, PLIN2, PLPP6, POLR1E, PRSS3, PSIP1, PTPRD, PUM3, RANBP6, RCL1, RECK, RFX3, RGP1, RIC1, RIGI, RLN1, RLN2, RNF38, RPP25L, RPS6, RRAGA, RUSC2, SAXO1, SH3GL2, SHB, SIGMAR1, SIT1, SLC1A1, SLC24A2, SLC25A51, SMARCA2, SMU1, SNAPC3, SPAAR, SPAG8, SPATA31A1, SPATA31F1, SPATA31F3, SPATA31G1, SPATA6L, SPINK4, SPMIP6, STOML2, TAF1L, TEK, TESK1, TLN1, TMEM215, TMEM8B, TOMM5, TOPORS, TPD52L3, TPM2, TRMT10B, TTC39B, TUSC1, TYRP1, TZMP1, UBAP1, UBAP2, UBE2R2, UHRF2, UNC13B, VCP, VLDLR, WASHC1, ZBTB5, ZCCHC7, ZDHHC21, ZNG1A

Column: jci-136-199497-s296.xlsx-Supplemental_Table_2C-Unnamed_89
Genes (164): ADAM33, ADISSP, ADRA1D, ANGPT4, ANKEF1, AP5S1, ATRN, AVP, BANF2, BFSP1, BMP2, BTBD3, C20orf141, C20orf202, C20orf96, CD93, CDC25B, CDS2, CENPB, CFAP61, CHGB, CPXM1, CRLS1, CRNKL1, CSNK2A1, CST1, CST11, CST2, CST3, CST4, CST5, CST8, CST9, CST9L, CSTL1, DDRGK1, DEFB125, DEFB126, DEFB127, DEFB128, DEFB129, DEFB132, DNAAF9, DSTN, DTD1, DZANK1, EBF4, ESF1, FAM110A, FASTKD5, FERMT1, FKBP1A, FLRT3, FOXA2, GFRA4, GGTLC1, GNRH2, GPCPD1, GZF1, HAO1, HSPA12B, IDH3B, INSM1, ISM1, ITPA, JAG1, KAT14, KIF16B, KIZ, LAMP5, LRRN4, LZTS3, MACROD2, MAVS, MCM8, MGME1, MKKS, MRPS26, NAA20, NAPB, NDUFAF5, NKX2-2, NKX2-4, NOP56, NRSN2, NSFL1C, NXT1, OTOR, OVOL2, OXT, PAK5, PANK2, PAX1, PCED1A, PCNA, PCSK2, PDYN, PET117, PLCB1, PLCB4, POLR3F, PRND, PRNP, PROKR2, PSMF1, PTPRA, RAD21L1, RALGAPA2, RASSF2, RBBP9, RBCK1, RIN2, RNF24, RRBP1, RSPO4, SCP2D1, SCRT2, SDCBP2, SEC23B, SEL1L2, SHLD1, SIGLEC1, SIRPA, SIRPB1, SIRPB2, SIRPD, SIRPG, SLC23A2, SLC24A3, SLC4A11, SLC52A3, SLX4IP, SMIM26, SMOX, SNAP25, SNPH, SNRPB, SNRPB2, SNX5, SOX12, SPEF1, SPTLC3, SRXN1, SSTR4, STK35, TASP1, TBC1D20, TCF15, TGM3, TGM6, THBD, TMC2, TMEM230, TMEM239, TMEM74B, TMX4, TRIB3, TRMT6, UBOX5, VPS16, XRN2, ZCCHC3, ZNF133, ZNF343
